Source: Rummagene, which extracts columns of genes from supplementary tables. Genes are given as human symbols even where the study used another organism, and not in the table's order.

Genes (6): AHRR, MYO1G, CNTNAP2, FRMD4A, GFI1, WWC3
Column: fgene-10-00770.nxml--Gene
Caption: during pregnancy after conservative Bonferroni correction; these 23 CpGs mapped to 10 genes ( **Table 2**)  CpGs associated with maternal smoking during pregnancy with UCSC gene annotation and model p-values, beta-coefficients and standard errors from the epigenome wide association study. The Bonferroni significance threshold is 1.06 × 10–7MYO1GCYP1A1,CYP1A2CNTNAP2GFI1AHRRFTO, LOC100996338WWC3FRMD4AMIR548TAPOB, LOC645949

Paper: PMC6764289
